Paper: PMC7881595
Gene lists read by software from the paper's tables and supplementary files (Rummagene). Names were converted to human gene symbols, whatever the organism studied; row order is not kept.

Column: 12935_2021_1804_MOESM1_ESM.xlsx-Sheet2-Metagene
Caption: of cancer and adjacent tissue samples or GTEx expression matrixs were analyzed with UCSCXenaShiny [**1**]  Additional file 1: Sheet 1. Summary of datasets used in the study. Sheet 2. Marker genes of 28 immune cells. Sheet 3. Marker genes of TILCs. Sheet 4. Marker genes of TIS score. Sheet 5. GSEA result of FCER1G high vs low subgroups
Genes (767): ZEB2 IL34 BTN3A2 XRCC6 KLRG1 PSAP ALDH9A1 TRADD KANK2 ATP5F1A IGFBP5 CD69 GABARAP RALB COL4A1 GUSB PDE4B LRP1 BMI1 CYTH1 LSP1 NCR2 UBD CFP APOL3 DARS1 DAPK1 RNF128 ALDH1A2 FES RARA GAB3 FCER1G ITGA4 FCRL1 ADGRE1 DAPP1 TIGIT BCL6 SLC6A4 PIK3IP1 ULBP1 MBP FZD2 AHCYL1 WNT5B ACTR3 EIF3M RUBCN DLL4 NKG7 SFXN3 MARCKSL1 C3AR1 GZMM RCSD1 LDB3 CXCR1 CCR9 SPIB RYR1 IL32 PHRF1 CLEC7A ABAT CD207 GATA2 SELL COL23A1 MS4A6A CMKLR1 ANKRD22 FGF7 HIVEP2 C1QB C5orf15 DBNL DRC2 IL17RC CTSZ RNASE3 CYBB CLTB TRIB2 IL17A CCNB1 CD109 CFL1 CD3E FN1 GNLY CHST15 FUT5 MINPP1 SIGLEC7 SIRPG L1CAM KIRREL3 CRYBB1 RAB27B FCAR FCER1A FCGR1A FCRL4 FABP1 UPP1 CCL4 ST3GAL6 ADAMTS12 CCR7 FRAT2 AHCYL2 AKNA RPL37A DHFR CCL14 MICAL3 CLEC4C MS4A1 FCGR2B DCAF12 TMPRSS3 RNF141 DAB2 DAB1 DUSP2 KIR2DL2 SH3KBP1 SKAP1 TPK1 DUSP6 HELLS DGKH BTN2A2 CD36 CD68 NCR1 DUSP14 HSPB6 C2CD4B MMP25 GPT2 IDH3A IL26 SRA1 CCL3L3 STAB1 MMD CD40 ITK CRTAM CPA3 LTK MFAP3L CD4 CR2 FUCA1 BTNL8 PNPLA6 DLEU7 PLA2G4A TREML1 ARL1 CD33 RAET1E HNMT FCGR2C IRF1 COX7A2L RETNLB IFI16 OFD1 ASGR1 CCT6B C2CD4A FGF2 RAE1 SIGLEC1 CDK5R1 IVNS1ABP CD79B CSTA FUT4 AMPD2 GZMA TAGAP CTSS HLA-DOB NIBAN3 DDX17 ASGR2 CTSG FTL SPCS3 HLA-E ENTPD5 LRRC42 KIR2DL1 ALOX15 TAL1 ADA2 IL17RE ATM HDAC9 AKT3 GPR18 AQP9 NCAM1 CCL21 CLEC4A C1GALT1C1 ADRM1 ILDR1 S100A8 VCAM1 CCL26 PDCD6 HLA-DQA2 FASLG TNFRSF11A CTSD MPZL1 AHSA1 TREML4 SORL1 CYRIA SELP MOCOS CASP5 P2RY10 PRDX1 LCK RPS24 PTGER2 CDC25C CXCL1 BACH2 LAMP3 PQBP1 SLA PDPN CBX6 TXNIP MRC1 S100A4 GRB2 CD14 PDGFRL GFPT2 ABCD1 RUNX2 NUF2 TYRO3 ITGAL UQCRB HRH1 DYRK2 FCRL3 EXOSC9 CNPY3 IGSF6 LIME1 COL5A3 CREB5 IL17C CLEC9A LTC4S INKA2 MGAM LGMN CD300LF CXCR6 TNIP2 CD101 SLC18A2 SETD7 GPSM3 GLUD1 IARS1 IL21R IL17RA TNFSF14 HUNK CSF2RA TLR9 RPS9 DEPDC5 FCGR2A FYN ABCB1 PDIA4 NCOA4 SIGLEC5 CD151 CNR2 CNPY4 CD27 MAN1B1 GDE1 LST1 IL2RB CTBS ITGA9 GLS2 ABTB1 GBP3 CEBPA FCRL6 CD302 SYNM VNN2 CCL3L1 KLHL21 AHNAK FCGR3A MS4A2 CD84 CCL18 RETREG1 ITIH2 NOS2 THBD HS3ST1 ETS1 CMA1 B3GALNT1 ADAM8 FZR1 GSS LMNB1 NOL11 ICAM2 CREB3L4 CXCR2 GIPR ZAP70 ATP5F1B HEY1 GNG7 FCRL5 NAA16 SEC14L1 IL12A MMP15 RHOA FERMT3 METTL21A NOTCH3 MYC IL3RA SIGLEC6 TNFRSF10C RPS7 CD37 ADAMTS3 FPR2 OSBPL1A IL17F ADCY9 FCRLA PHLDA1 ELMO2 HSPA4 BIRC5 HLA-DMB TSLP BZW2 NME8 CD3D MAGED1 AIM2 SAMSN1 HAVCR1 KIR2DS5 EGR3 CETN3 CDC5L FCN1 TNFRSF17 CCNA2 CD96 ALDH3A2 HLA-DPB1 SELE GPR27 SNURF CFHR3 FSTL1 MMP12 CLIC2 VNN1 CPM KIF11 ACP5 MAPK7 CD72 SIGLEC14 EIF1 CD22 GASK1B TBX21 CAMTA1 ASB2 DOC2B HLA-DPA1 WIPF1 CDA DNAJC12 ITGB2 CD1D ICAM3 SIK1 STAT5B GZMK LRRC32 ISM2 CDHR1 NUCB2 FADD NCF1 ACTN4 TACSTD2 ST8SIA4 ZCRB1 CD7 BCL11B KNTC1 P2RX5 GPR65 STAP1 ITGA2B GATA3 TNFRSF6B SIGLEC10 SPP1 PKM ANK1 HDGFL2 IGF1 HOXA1 PRC1 MICB EXOC6 CTPS1 UBASH3A GM2A LIPA ADGRE3 SLAMF9 STX4 DLC1 STAT5A CSTB DPYD AICDA LILRB5 ZCCHC2 MC5R TOGARAM2 PORCN DYNLL1 ACADM CLEC10A TFEC ARHGAP25 CCL5 GMPR CFLAR DAXX ESCO2 INPP5F UPK3A CRTC2 S100A9 TNFAIP2 NRP2 DACH1 KDM4C HVCN1 CD209 CAPZA1 CD160 ABHD3 SLC25A37 PLEK CEACAM8 ACAP1 PTGS2 CCNA1 CD2 CD6 PARVG UBA52 RNASE2 STEAP4 IKZF1 FOSB ADAM12 APOBEC3A CD200 CRTC3 MLST8 MPL YBX2 LILRA5 CSRP2 ENPP1 AMT CDC7 NDUFB9 EZH2 CYP27B1 FFAR2 TOX4 CA2 SMAD4 RAB1A F11R IFT80 TLR8 BASP1 MAK CHST12 IL23A KRT86 LGALS1 CDK5 SIT1 NEFL PLAU ALCAM SLC7A7 CSNK2A2 PTGDR2 TMBIM6 REPS1 ATP6V1B2 PSMC4 C1orf54 TRAT1 ARHGAP15 GATM CD83 IRAG2 PDE6C SMCO4 TIPIN CD70 NRP1 GSTA4 PTGIR RGS1 PNOC CLEC1A PKD2L2 BLK SIGLEC9 AKR7A3 CCL20 CSF2 SIRPA RTKN2 CD63 PTGES2 RAB38 AIF1 LONRF3 CDH3 TEX264 FCGR3B PELO BCL2L1 SERTAD2 GPRC5C GNAI1 LCORL CD55 CD300LB FCRL2 MNDA SDCBP CLEC5A ITGB4 EVI5 PROK2 FOXP3 DOCK9 GPR25 MICA KIR3DL1 SLC35B3 KIR2DS2 P2RY14 CEACAM3 IGF2 STAC THUMPD2 KRT23 EMP3 CCL1 ABCA1 EXO1 CREB1 ANXA5 KIR2DS4 CD52 CENPF GREM2 SLC15A3 AXL FPR1 TCL1A CAVIN2 CARD8 LAMC1 CSE1L ITGB1 RRP12 NR4A3 HSD11B1 MSRB1 MARCO CSF3R IL10RB IL4R CASQ1 RNF125 CD38 TIMM13 FBXO30 HK3 SCG2 HS2ST1 CD8A CD53 CYLD FGF18 KIR2DS1 SOX5 HIGD1A CD47 FURIN SAV1 HAPLN3 GZMH NFATC2IP CCR5 HLA-DQA1 CAPG KRT80 CDH2 RDX GLIPR1 FABP5 MDH1 PTRH2 NPL PDCD1LG2 FRMD4A C1orf162 LAMP2 ENG CCL23 BIRC3 KLHL7 CCDC88A ADAM28 EMP1 CCR2 HTR2B HDC CD86 GPX1 GPR183 IFITM2 FOSL1 BST2 FST HSPA6 PRSS23 CHRM3 CD3G KLRC1 CALD1 TREM1 PILRA GPR137B NFKBIA HAL CXCR4 CD300E METRNL PGGHG GEMIN6 EIF4A1 RRAGD CYP27A1 KLF5 TNFRSF1A DAPK2 ERBB3 COL4A4 DPP4 SIGLEC8 F13A1 NTRK1 DAZAP2 ATIC CD180 CDKN3 PTGS1 ACTG1 BBS12 CD48 BST1 IL5RA CLCN5 BRIP1 AQP3 ELMOD3 RGS16 IL1RN ENC1 FKBP4 OGT RBMS3 LAIR2 XPO6 VIM CLEC17A ITGAM DDX55 ATP6V1A USP9Y CSF1R MYL6B FLT3LG CSF1 SP100 GRIN1 CASP3 CNR1 CLIC3 C1QC IL18BP B3GAT1 SH2D6 C5AR2 TRAF3IP2 B3GALT2 CCL13 TMED2 KLRF1 F12 TREM2 BCL2 PDCD1 KIR2DL3 ATP10D ATP5MG S100A12 KIR3DL2 CD59 ARHGAP10 PSAT1 CD19 TRAF1

Column: 12935_2021_1804_MOESM1_ESM.xlsx-Sheet3-CD2
Genes (22): CORO7 CD8A APBA3 BLVRB KLRG1 IFNG TNFRSF4 IL1R1 ADGRG1 FOXP3 CASP5 IL18RAP IL7R DNAJB14 ARPC4 GZMK AFTPH MAN1C1 SELL CD27 CA8 KNG1

Column: 12935_2021_1804_MOESM1_ESM.xlsx-Sheet3-CD3G
Genes (21): DOLK AHSP BMX CD4 C1QA STAT5A CYP4A11 PSORS1C2 ATM RORC IL4 NT5E IL18RAP APOC3 CD2 ATP6V0E1 CRTAM CD8B IL2 AFAP1L2 CD160

Column: 12935_2021_1804_MOESM1_ESM.xlsx-Sheet3-CD4
Genes (22): ANXA3 ADCY8 CCR5 MNAT1 CCR8 BLNK CD4 DUSP4 ITK CERK CCND2 CCR4 BPI CD3G BTNL8 GATA3 GMIP C1QB GMEB2 IFT38 IL2RB CD2

Column: 12935_2021_1804_MOESM1_ESM.xlsx-Sheet3-GIMAP6
Genes (23): CD8B GZMH SLAMF1 CASP5 SNRPN CD28 PRR5L CNOT1 KIR2DL3 GSTA4 CCR7 IL21 C1QA CD5 CSF1R CD38 CD4 TRMT2B CLCA4 CRTAM GZMM FLT4 SCN3A

Column: 12935_2021_1804_MOESM1_ESM.xlsx-Sheet3-GLG1
Genes (23): CDK10 LAX1 TBC1D31 TNFRSF10C HLA-DPB1 KIR3DL2 AAK1 FKTN ACD ITK CD8A C1QB SGCA ADSL CPA2 CXCR3 KERA CTLA4 IL17RA CLC SLC25A44 STAT1 HS3ST3B1

Column: 12935_2021_1804_MOESM1_ESM.xlsx-Sheet3-HMOX2
Genes (20): EIF2B2 TNFRSF9 CD4 ITK CDKN2AIP TTN SLAMF1 CXCR1 ITGAM CAMP FGL2 DKK3 KLRB1 DPP6 CD8B NCR1 CHST12 KLRG1 HLA-DQA1 ZNF208

Column: 12935_2021_1804_MOESM1_ESM.xlsx-Sheet3-IL7R
Genes (19): TCOF1 NCR3 LY9 LTA LSM6 APBB2 TREM1 CHST12 CTLA4 GZMA GZMB CHIT1 TFAP4 GPR183 KLRK1 CXCR2 GPR171 HSPB6 IL10RA

Column: 12935_2021_1804_MOESM1_ESM.xlsx-Sheet3-ITK
Genes (19): IL21R IL2RA NR1D1 KNG1 FASLG NAA16 CLEC5A KLHL3 PSMD4 GZMB CTLA4 MEFV MAP4K1 CD8A PLCG1 FCGR3B TGFBR2 CCL4 COG4

Column: 12935_2021_1804_MOESM1_ESM.xlsx-Sheet3-LIMD2
Genes (19): CTLA4 MS4A1 CD8B LAG3 GNLY CD5 CLIP1 CCR4 KLRK1 LY9 SLAMF1 RING1 KCNA5 ST8SIA1 ICOS SPON2 WHRN FPR2 CX3CR1

Column: 12935_2021_1804_MOESM1_ESM.xlsx-Sheet3-LY9
Genes (18): SIT1 GGT1 DHX16 SF1 HSPA6 EOMES CCR3 ITIH4 KCNC3 NMUR1 NCOR2 TC2N XCL1 CSF1R GZMH GPR15 CYLD NKG7

Column: 12935_2021_1804_MOESM1_ESM.xlsx-Sheet3-NAA16
Genes (16): C1QB KCTD5 GALNT8 CYBB DLEC1 SIRPG KLRB1 HTR1B EWSR1 PADI4 LTA PRF1 GIMAP4 MEFV PTGDR2 FUT8

Column: 12935_2021_1804_MOESM1_ESM.xlsx-Sheet3-OBSCN
Genes (17): ITM2A TSPAN32 SGCA CD8B NFATC3 SYNGR3 ZAP70 TRIB2 CALY PURA LILRB4 SMCP GIMAP6 PYGM PADI4 PVRIG FGR

Column: 12935_2021_1804_MOESM1_ESM.xlsx-Sheet3-PACS1
Genes (17): TINF2 GZMA STRN4 CA1 DVL1 LAG3 NKTR CD37 PLXDC1 SIT1 LMAN2L UBASH3A GPR171 S100A12 TACO1 GGA1 ARHGEF1

Column: 12935_2021_1804_MOESM1_ESM.xlsx-Sheet3-PLCL1
Genes (15): TRAF3 EEF1D CLEC10A MYO1E GZMK CD28 PSG11 NFKB1 TLR8 PRF1 ZMAT5 CD40LG TREML2 RPP38 GRB2

Column: 12935_2021_1804_MOESM1_ESM.xlsx-Sheet3-RPL14
Genes (12): LAX1 CYBB CRTAM PPP1R2 LRIG2 IL10RA TRPM6 HMOX2 PLD2 IFNAR1 NDFIP2 SLC17A4

Column: 12935_2021_1804_MOESM1_ESM.xlsx-Sheet3-SNPH
Genes (13): IKZF3 CSF2RB CTSW PTCRA GNLY PPM1B RRH BLK IL7R SIGLEC5 PARK7 TNFRSF4 IGSF6

Column: 12935_2021_1804_MOESM1_ESM.xlsx-Sheet3-TPP2
Genes (14): IL17RA LCP2 FBXW4 PDCD1 CX3CR1 GPR171 SMR3B KLRF1 WNT16 CDKN2AIP ATG2B CREB5 PTGIR ITK

Column: 12935_2021_1804_MOESM1_ESM.xlsx-Sheet3-TRAF1
Genes (14): CCR4 KLRD1 SIGLEC1 LY9 CD37 APBB1 SIRPG ALPL GZMB CA14 PSTPIP1 LILRA2 CYP4F3 ZNF611

Column: 12935_2021_1804_MOESM1_ESM.xlsx-Sheet3-ZBTB40
Genes (14): SNX9 CLEC10A SLAMF8 FXYD7 KLRG1 PTPN4 MARCO GZMH CD19 LMTK1 NCK2 IPCEF1 ZFYVE9 IL7R

Column: 12935_2021_1804_MOESM1_ESM.xlsx-Sheet3-CD40LG
Genes (12): RALY CD8A CD247 PLCG1 HRH4 SLC15A3 CCDC87 KNG1 MMP8 MAPKAPK5 CEACAM3 FOLR2

Column: 12935_2021_1804_MOESM1_ESM.xlsx-Sheet3-SEPT9
Genes (11): MAN1C1 MORC2 CD40LG LIN28A CA1 MS4A6A SYT17 LTBR TTN TAB2 CSF2RB

Column: 12935_2021_1804_MOESM1_ESM.xlsx-Sheet3-Unnamed_22
Genes (11): PRR5L VAV2 COL19A1 TDP1 OTUD4 TRADD CD7 CSF3R MOGAT2 MAP3K2 MRFAP1L1

Column: 12935_2021_1804_MOESM1_ESM.xlsx-Sheet3-Unnamed_23
Genes (10): TNKS2 CD3E GNG3 SYT17 FBXO38 NUP214 PLCG1 CX3CR1 PSME1 CA8

Column: 12935_2021_1804_MOESM1_ESM.xlsx-Sheet3-Unnamed_24
Genes (8): OSBPL11 CALY TPR MAK RENBP PSMC5 PLIN1 GJB4

Column: 12935_2021_1804_MOESM1_ESM.xlsx-Sheet3-Unnamed_25
Genes (7): ARID5B PAK2 SGCA RTN3 RNF167 KRT1 CRTAM

Column: 12935_2021_1804_MOESM1_ESM.xlsx-Sheet3-Unnamed_26
Genes (7): SERP1 UBASH3A CD79A SBF1 CALY CYP4F3 TOP1

Column: 12935_2021_1804_MOESM1_ESM.xlsx-Sheet3-Unnamed_27
Genes (6): UBXN2B CD79B NCK1 SF3B2 TBK1 GATA3

Column: 12935_2021_1804_MOESM1_ESM.xlsx-Sheet4-Unnamed_1
Genes (17): PSMB10 CD8A CD274 CXCL9 CD27 LAG3 HLA-DQA1 STAT1 TIGIT PDCD1LG2 IDO1 CMKLR1 CD276 CCL5 HLA-DRB1 HLA-E NKG7
